Paper: PMC5848469
Source: Rummagene, which extracts columns of genes from supplementary tables. Genes are given as human symbols even where the study used another organism, and not in the table's order.

Column: v1.xml-Table_1-Kinase_Target
Genes (13): MET, PIK3CG, GSK3B, DYRK1A, MAPK10, ULK2, CDK7, CSNK1D, JAK3, SRC, MAPK9, DYRK1B, MAPK8
